Gene lists read by software from the paper's tables and supplementary files (Rummagene). Names were converted to human gene symbols, whatever the organism studied; row order is not kept.

Genes (19): GABRA1, GABRA2, GABRA3, GABRA4, GABRA5, GABRA6, GABRB1, GABRB2, GABRB3, GABRD, GABRE, GABRG1, GABRG2, GABRG3, GABRP, GABRQ, GABRR1, GABRR2, GABRR3
Column: v1.xml-Table_I-Gene

Genes (5): GABRA1, GABRA6, GABRB3, GABRD, GABRG2
Column: v1.xml-Table_II-Affected_gene

Paper: PMC4205182
